Source: Rummagene, which extracts columns of genes from supplementary tables. Genes are given as human symbols even where the study used another organism, and not in the table's order.

Genes (5): GFAP NOS2 RHO TUBB3 VEGFA
Column: fendo-15-1462043.nxml-Table_1-Markers

Paper: PMC11518713
